Paper: PMC13797018
Gene lists read by software from the paper's tables and supplementary files (Rummagene). Names were converted to human gene symbols, whatever the organism studied; row order is not kept.

Column: CAM4-15-e72504-s001.docx-1-Supplemental_Table_2_Top_20_up-_and_down-regulated_protein-coding_genes_p-adj_0_10
Genes (40): DUSP4, SLC27A2, TMEM158, NPC1L1, C6, NSG1, EGFL6, LRRC3C, MYBL2, PCK1, FGF8, CBLN1, KRT5, SLC2A4, CLIC3, LRP1B, KRT86, NAALAD2, MOGAT1, TRIM29, FBXO2, ABRA, NRCAM, ALK, TIMP1, STOX1, CYP1A2, RORB, BICDL1, TFPI2, COX14, SLC12A8, WWC1, SLC9A7, CSN1S1, PPP2R2C, RFLNA, PRKCG, PITX1, ADRB3

Column: CAM4-15-e72504-s001.docx-1-Supplemental_Table_2_Top_20_up-_and_down-regulated_protein-coding_genes_p-adj_0_10_1
Genes (39): FGF8, CSN1S1, ABRA, CLIC3, PCK1, NRCAM, STOX1, LRRC3C, SLC12A8, KRT86, SLC27A2, MYBL2, CBLN1, C6, PITX1, TIMP1, ALK, TFPI2, DUSP4, PRKCG, SLC2A4, WWC1, TRIM29, SLC9A7, KRT5, FBXO2, ADRB3, NAALAD2, PPP2R2C, NSG1, NPC1L1, TMEM158, EGFL6, LRP1B, CYP1A2, COX14, MOGAT1, BICDL1, RORB

Column: CAM4-15-e72504-s001.docx-2-Supplemental_Table_3_Differential_gene_expression_log2FC_and_p-values_of_visceral_adipose_tissue_hypertrophy-associated_genes
Genes (10): SLC25A22, FASN, ELOVL6, CYP4F22, KRT16, AMN, ARHGDIG, UCP1, NDRG4, TTC36
